Paper: PMC8604226
Source: Rummagene, which extracts columns of genes from supplementary tables. Genes are given as human symbols even where the study used another organism, and not in the table's order.

Column: CTS-14-2532-s001.docx-0-Gene
Caption: provided a student’s own PGx results at no cost to the student (Supplementary Tables **S1**)  Supplementary Material  Click here for additional data file
Genes (16): ABCB1, COMT, CYP3A4, VKORC1, MTHFR, CYP2C9, ADRA2A, CYP3A5, CYP2D6, NAT2, SLC6A4, OPRM1, HTR2A, HTR2C, CYP2C19, CYP1A2

Column: CTS-14-2532-s001.docx-2-Gene
Caption: provided a student’s own PGx results at no cost to the student (Supplementary Tables **S1**)  Supplementary Material  Click here for additional data file
Genes (20): CYP2B6, CYP2C19, CYP3A5, COMT, HTR2C, SLC6A4, DPYD, GRIK4, CYP1A2, HTR2A, CYP3A4, HLA-B, UGT1A1, CYP2D6, CYP4F2, OPRM1, TPMT, CYP2C9, HLA-A, VKORC1

Column: CTS-14-2532-s001.docx-6-Gene
Caption: provided a student’s own PGx results at no cost to the student (Supplementary Tables **S1**)  Supplementary Material  Click here for additional data file
Genes (9): CYP2C9, HLA-A, NUDT15, UGT1A1, DPYD, CYP2C19, SLCO1B1, CYP3A5, TPMT

Column: CTS-14-2532-s001.docx-12-Gene
Caption: provided a student’s own PGx results at no cost to the student (Supplementary Tables **S1**)  Supplementary Material  Click here for additional data file
Genes (10): CYP2C9, CYP3A5, NUDT15, CYP2C19, DPYD, UGT1A1, HLA-A, TPMT, SLCO1B1, CYP2D6
